Paper: PMC3069698
Gene lists read by software from the paper's tables and supplementary files (Rummagene). Names were converted to human gene symbols, whatever the organism studied; row order is not kept.

Column: v1.xml-Table_1-FA_Genes
Genes (13): FANCE, FANCG, FANCM, BRIP1, FANCF, BRCA2, PALB2, FANCI, FANCC, FANCL, FANCB, FANCD2, FANCA
